Paper: PMC3596010
Gene lists read by software from the paper's tables and supplementary files (Rummagene). Names were converted to human gene symbols, whatever the organism studied; row order is not kept.

Column: v1.xml-Table_2-Unnamed_1
Genes (10): HSPG2, HAPLN4, HS3ST1, CHSY3, HAS3, HYAL1, HYAL3, HAS2, HS3ST6, HAS1

Column: v1.xml-Table_4-Unnamed_1
Genes (5): LAMC2, LAMA3, LAMA1, LAMB3, LAMA2

Column: v1.xml-Table_5-Unnamed_1
Genes (16): TNFRSF10B, TNFSF4, TNFAIP1, TNFSF14, TNFSF13, IL1R2, IL21R, IL1A, IL1RN, IL36A, IL15, TNFSF15, TNFSF13B, IL22RA2, IL20RB, MPO

Column: v1.xml-Table_6-Unnamed_1
Genes (41): GSTT2, LARS2, TXNDC9, TXNRD3, ALDH3B2, MFF, PRDX4, CPT1B, ATPAF2, ACOX2, NME9, PRDX3, GLRX2, BCL2L1, ATP5F1D, MGST1, GSR, GSTA4, MRPL10, CYP11B2, OXSR1, TFB1M, OSGIN1, TARS2, TXN2, TGM3, GSTM1, GPX2, GPX5, TMX2, BDH1, GSTZ1, GSTA3, GSTM4, GSTA5, GSTA2, GSTCD, TXNRD1, IDH3G, TGM6, GSTT1

Column: v1.xml-Table_7-Unnamed_1
Genes (23): CARD11, CARD9, CASP8AP2, CASP2, CASP10, CARD18, AIFM1, CASP1, CASP14, CASP4, CDCA5, CSF3R, DFFB, FAF1, CASP5, BAD, CARD10, CASP7, CASP8, CARD14, CIDEC, CARD8, CASP6
